Paper: PMC12148384
Gene lists read by software from the paper's tables and supplementary files (Rummagene). Names were converted to human gene symbols, whatever the organism studied; row order is not kept.

Column: mmc3.xlsx-Dataset_A-Gene
Genes (185): FANCF, ATRX, MSH2, KEAP1, JAK1, TGFBR2, TSC1, BCOR, CDKN1A, SGK1, EGFR, SUFU, CSF3R, TNFAIP3, STAG2, MACF1, FGFR3, AMER1, HGF, RAD50, ERCC4, PMS1, CIC, NRAS, ABL1, RNF43, MAP3K1, MRE11, RAD51C, PPP2R1A, RBM10, SDHC, NBN, PMS2, SOX9, BRIP1, FLT3, KLHDC8B, BLM, CARD11, IKZF1, ERCC1, BRAF, POLE, NFE2L2, ERBB2, RET, SETD2, FANCD2, INPP4B, DDR2, CDKN2B, GRM3, KIT, NOTCH2, FANCI, CD79A, FGFR2, DNMT3A, POLQ, FANCA, ACVR1B, GNAS, NOTCH1, AR, BCORL1, FGFR4, TET2, MSH6, BCL6, BAP1, FGFR1, MYD88, KDM5C, ERBB3, NF1, KMT2A, POLD1, PIK3R1, SDHA, TSC2, BRCA1, PIK3CB, PDGFRA, SMO, MAP2K4, KDM6A, DIS3, NTRK2, NKX2-1, MUTYH, ASXL1, IRF2, RAD51D, CDKN2A, NSD3, CSMD3, FH, SMARCB1, WT1, TENT5C, CSF1R, JAK2, IDH1, FLCN, RAD21, NTRK1, SMARCA4, ERCC6, RTEL1, PBRM1, STAT3, CTNNB1, APC, MED12, FANCC, RAD54L, HNF1A, EP300, ID3, ERBB4, MLH3, KDR, MET, MSH3, PALB2, ROS1, FANCG, PIK3CA, NPM1, NSD2, ESR1, MTOR, PIK3C2B, U2AF1, CHD8, EPHA3, NTRK3, SMAD2, TP53BP1, TP53, ATR, KRAS, CDH1, PAX5, PRDM1, MYCN, CXCR4, CASP8, AKT1, BRCA2, MPL, MAP3K13, CALR, BTK, IDH2, GNAQ, CDK12, FLT1, AXIN1, RB1, ATM, CHEK2, SPEN, BARD1, FANCE, PTPN11, CREBBP, NF2, MAP2K2, CDKN1B, PRKAR1A, QKI, SDHB, ALK, ERG, PTCH1, VHL, FBXW7, TBX3, ABRAXAS1, ARID1A, RAF1, PTEN, FAM135B

Column: mmc3.xlsx-Dataset_B-Gene
Genes (127): BRCA2, EED, SPEN, ARID1A, TSC1, MSH2, PMS2, FANCD2, EP300, SETD2, MEN1, CDK12, ATM, PBRM1, INPP4B, CTCF, ATR, KMT2A, ERBB2, TET2, MED12, PALB2, MYCN, NSD2, ERBB4, RAD54L, PIK3C2B, FLT1, BRIP1, IDH2, NOTCH2, FGFR2, BCOR, KRAS, CSF1R, FUBP1, PAX5, ABRAXAS1, MSH3, SF3B1, EGFR, NBN, TNFAIP3, ROS1, PRDM1, TSC2, RBM10, GNA11, AR, KDM5C, POLQ, TP53, RB1, SYK, FANCI, FANCG, MRE11, TP53BP1, PTEN, MITF, CEBPA, NFE2L2, ARAF, MSH6, CARD11, HGF, SMO, CTNNB1, POLE, MLH3, PDGFRA, NTRK1, CREBBP, RAD51, MUTYH, AKT1, NF2, FLCN, BAP1, DDR2, MAP3K13, BRAF, TNFRSF14, POLD1, DNMT3A, PIK3CA, RAD50, FBXW7, BRCA1, BARD1, EZH2, SDHA, CUL3, IDH1, AXIN1, BLM, SOX9, HNF1A, EPHA3, KDR, PPP2R1A, MAP2K4, CHEK2, ASXL1, ID3, RET, CIC, NOTCH1, FGFR4, APC, PTCH1, TGFBR2, FH, NTRK2, TBX3, SMARCA4, AMER1, NF1, MLH1, ALK, PMS1, SRC, JAK2, NRAS, CDKN1A, SDHC, IRS2
